Gene lists read by software from the paper's tables and supplementary files (Rummagene). Names were converted to human gene symbols, whatever the organism studied; row order is not kept.

Genes (66): ASAP1, IRF8, NLGN4Y, ATF6B, CAB39, IDUA, EIF3F, SFRP5, EGF, CDKN2D, RUNX3, IL2, KISS1, ADCY9, NMRAL1, S100A8, GPR183, TPCN2, RPA1, PVR, POMP, NETO1, C1RL, PIK3C3, SRD5A2, MYLK, EZR, OR2J1, PLA2G4B, COL18A1, FCHO1, RPS6KA5, KIF16B, MAP2K5, FGF9, RGPD3, RBPJ, DERL2, UBR5, PTPN2, ARL8B, DIS3L, PARPBP, FLOT1, ELP1, MDFI, APBB1, NR1H2, SNRPC, TAB3, TRAPPC9, C6orf89, SEC24B, OR10W1, POLR2C, KAT5, CNPY2, GGACT, DNM2, SMPD4, WNT1, BMP2, ASXL2, PRKCI, ARHGAP30, HAX1
Column: pone.0200003.s006.txt--Unnamed_1303

Genes (66): DDX49, PRDX5, ANKRD17, RNF111, SOX7, PPARA, CAPN3, SP4, PLCG1, SMAD4, CD24, RALGPS2, H3C11, ERG, ALAD, ATP6V1F, CHRNB4, CELSR2, CKAP5, C3, AFF2, COL1A1, CAMK2N2, RAPGEF2, SELENOM, CAMTA2, CEP57, NPNT, ALDH1A3, SNX12, TNFSF13B, GBP1, CCL8, DHX58, CEACAM1, DIABLO, PRKAA1, KCNB2, CITED2, IDH1, PDE6G, STIP1, PFN2, NPTN, SPHK2, LRRK1, TXNDC8, CDKN1B, TRPC4AP, WNT4, BAIAP2, CXCL8, LIMK2, ABCB7, PREX1, PSME2, SEC24D, ZFPM1, LRFN2, RB1, DCUN1D2, WDR35, PLA2G6, TP53, NDUFB5, BTC
Column: pone.0200003.s006.txt--Unnamed_1304

Genes (64): HRC, PSMB2, CTF1, PRKCA, ZFP36, MMD, MED12, GLS2, AKR1C3, FZD4, GRIN2D, GFM2, FURIN, KCNE3, DRC4, ASPDH, TMC2, MAP3K7, TBL1XR1, ZEB2, GPER1, GNG3, S1PR5, RPAIN, FLVCR1, PFDN1, EVL, RHOQ, AXIN1, ACD, NR1H3, RASAL1, RPL39L, PIK3CG, COL5A1, PAX7, FANCB, OR4C5, TAS2R4, SNRNP200, LRRK2, EDAR, KDELR1, PRKN, H4C16, CP, CDA, NTPCR, INS, RBBP6, CCAR1, PHB1, MTRES1, PPP2R1B, ABAT, RHBDF1, STK4, C1QBP, CTSV, ERBB3, BRK1, MYH6, IL24, ILF2
Column: pone.0200003.s006.txt--Unnamed_1305

Genes (64): ALOX15B, ATP7A, DDX3X, SREBF2, USP51, CYP2W1, GDF9, CCSAP, PTGS2, FERD3L, ERBB4, CRHR2, DDX4, EFHC1, RTN4RL1, GAD1, ITK, SULF2, GHRL, CREB1, FZD1, TNFAIP6, PIAS4, CHTOP, APP, RPL18A, DHPS, APOA5, GCSH, ITGA2, HERC2, WBP2, LIMA1, ACTA1, PAX2, ZNF304, CLCA2, MYOC, FOXP3, TFF1, MDM2, RNF121, FLT1, AMFR, OR6C4, SLIT2, XPOT, RARG, GLRX5, PDE4D, NPHS1, SCAP, FCHO1, OSTC, ADH5, TBX1, GSN, NTMT1, USP33, PLA2G2E, STC2, CFL1, KRT71, NDUFC2-KCTD14
Column: pone.0200003.s006.txt--Unnamed_1306

Genes (66): GSTM3, RALGPS1, NFS1, ADM2, RPS3A, JTB, LRRK2, GUCA1A, F2RL1, NKX6-2, HIBCH, NDFIP1, H3-4, LIN7B, STAT6, PRPF19, CCL20, DLG1, MYLK3, PUS3, THY1, TRAF6, UNC5A, PLA2G2D, ADAM8, TRIM36, SRC, SLC25A42, TRAF4, KIF2C, SLC7A8, SAMSN1, PTN, HAUS7, OTC, MICALL1, POMP, KL, CTNNBIP1, FXN, GNA15, STRN, PSME1, WNT11, OR3A2, IL18BP, CHRNB4, FGF7, ATP6AP1, TREM1, MED11, HMGA1, WLS, CCDC88A, BCR, RIPK3, THEMIS2, RAB40A, MAPK9, ITPR2, GSS, DCUN1D5, SSTR4, HOXA2, GLI3, OR2G3
Column: pone.0200003.s006.txt--Unnamed_1307

Genes (66): GSTM1, P4HB, ECRG4, OR7E24, RFC2, PCBD1, SYNCRIP, CRLF1, DDX20, KCNB2, OTULIN, PRELID1, GSX2, NRG3, SLPI, RPS26, CGREF1, MAGEC2, KCTD11, HACD1, GSTT1, ANKRD1, PTPRK, RPAP2, MTMR2, CCR2, ELFN1, C4B, MBD1, TGFBR2, SLC25A2, ATP2C2, OPRD1, HDAC2, BUB1B, MUSK, RAB40B, CLEC18A, PSMD8, SPTB, PGLYRP4, CPAMD8, CCL13, OR2L13, LATS2, CYP2D6, BCL11B, ENO1, PM20D1, OXTR, CHRNA3, TNF, RPL6, TRIM6, ZMYM3, CYSLTR1, PLAU, EIF2AK2, NKX6-2, ACSS1, RELN, PSEN2, SETX, RRN3, ERBB4, DAG1
Column: pone.0200003.s006.txt--Unnamed_1308

Genes (65): CCNB2, PRAMEF19, GAMT, GGA2, PRAMEF4, PTN, IL4, NDUFC1, STRN, POU4F2, FGF13, ALDOB, SEMA6A, CRTAM, MAP3K7CL, LPIN2, HINT2, B2M, LRP10, LYG2, RINL, TAF5, RAB17, PAGR1, RASGRP1, FGF10, MAGEA2B, AKIRIN2, INHBE, IFT122, BTAF1, CABP1, OR5W2, OR5B17, TOR3A, CDKN3, PRKDC, FGFR4, NTF3, DCTN2, HAUS1, LDLR, RUNX1, IGHMBP2, SCN2A, CXCL5, SMN1, NET1, CCL4, RAPSN, WNT1, PTPRN, TTC21B, AJUBA, EDNRA, ICE1, HARS1, FAS, HSPA14, DPP4, MALSU1, GHRL, LHX1, GNS, PIGR
Column: pone.0200003.s006.txt--Unnamed_1309

Genes (66): SOD1, PPME1, IL1RN, IFT20, MAP3K4, NEUROD2, PSMD4, ARHGEF5, VEGFA, RHOC, STAT1, OR2T5, TCEAL1, SIAH2, PRR5L, CYP1A2, AADAT, TNNT2, PIBF1, SH2D3A, TOPORS, WHRN, MID1IP1, GRK5, MMP13, UPF1, HFE, RAB17, FN1, FEN1, LDB1, SNX13, ANXA11, MAPK8, ISL1, PSMD13, SLC35B4, CASP4, PPP2R5E, NDC1, PRDM5, CDKN1A, MCHR2, EMC2, NFATC3, ATG5, TRIM26, MRPS31, TP53, BRCA1, ELOVL5, RRAGC, ARG1, ECT2, LAMA3, ARHGAP12, SIX4, EIF3J, TESK1, VPS28, ING2, IL13RA2, SPART, SMARCB1, IGFBP3, GPR37L1
Column: pone.0200003.s006.txt--Unnamed_1310

Genes (65): SH3BGR, PIGS, IL10, ARL5A, RPL13A, RP9, GLRA3, HGD, KRT18, PRKD2, RHOT1, ATP5PF, CCPG1, RINT1, KCNJ4, CTF1, CHD5, MYC, SMYD2, MTF2, CTR9, ROCK1, NDFIP2, MTOR, SQSTM1, SPPL2B, CDH13, TOPORS, SRPK2, MYH14, C1QBP, PPP3CB, YWHAZ, CD244, FGG, RPS24, TWIST1, RBL1, DLG5, MSTN, ASH1L, PCK2, FGFR1, PDGFRB, SERPINI1, SPEN, PTPN14, EPHA4, JAG1, CENPU, BBS5, ACTG2, KASH5, RNF139, NDOR1, CTNNB1, AJUBA, FUZ, ANAPC5, MYO1D, PMS2, PRLR, EFR3B, NSMAF, FAH
Column: pone.0200003.s006.txt--Unnamed_1311

Genes (66): GPR4, SEMA5B, MAPK9, GPER1, HMOX1, CEBPB, CCNA1, COMT, PDCD6, TRIM8, LRFN2, TSPAN6, CCN2, CYSLTR2, MNAT1, ARHGAP26, DMC1, WWP2, TBC1D12, CHM, HTR3C, PJA1, TXNIP, SRPRB, ACVR2A, FGF20, FGF21, MAPRE3, LAMA5, NAGS, LAMB3, TEC, GLRA1, MRE11, IL7R, ATF3, LRRC4, PRAG1, ODAD1, RPL36, SAFB2, RAC1, NRCAM, NPC2, TBX19, TDO2, WNT10B, BLNK, FLRT2, PSMB5, KLRK1, CRYL1, RAB3D, ATF6, ATP6AP2, BACE1, CHCHD10, SFR1, AQP8, PSMB11, ABCG8, TNPO3, MTRFR, DAG1, CEP85, LPIN1
Column: pone.0200003.s006.txt--Unnamed_1312

Genes (65): KCNB1, PGR, DAB1, RPL39, PDE4D, PGM1, YWHAH, JUND, GNA13, GSTM2, SPINT2, CCL13, HACD2, KLRC2, RAP2C, FN3K, GPHB5, SEC14L1, CNST, PAF1, VASH1, DSG2, LDOC1, OR8J3, EGLN2, VAMP2, CTSW, COL20A1, RDX, MAPK8IP1, TMPRSS6, GMEB1, JMY, ERCC6L2, GPR87, PCSK2, TK1, CD79B, NGF, PROS1, UBA52, STX4, CCL15, NOS3, CEP120, MED13, NFE2, ALDH3A2, GOT1L1, NKX2-1, TGFBR2, DERL1, DAZAP1, ATP2C1, POLR3F, TNNI3, AGTR1, RIC8B, RAB9A, DDX11, PIK3CA, THTPA, RABGEF1, ACVR1, OR5B12
Column: pone.0200003.s006.txt--Unnamed_1313

Genes (66): FYB1, MGMT, HSPH1, IDO1, NUP50, SEMA6A, RPL3, PRKN, PLXNB2, PGAM2, MYDGF, ATP6V1E1, APBB1, NME8, EOGT, FZD3, PARVA, NME9, NCBP3, RGS4, HIF1A, LDB1, VSIR, NNT, PDGFRB, GABRA5, TAPBPL, SRSF1, KCNV2, CCL5, THAP1, EOMES, FYN, FLOT1, ENO4, KDM5B, PRKCA, DNA2, CREB1, APOA4, RHOH, LCMT1, ANKRD1, SNW1, RAC2, ENPP7, TIE1, SPG7, CGA, GRIN2A, SHARPIN, ID1, FGD2, CADM4, EIF4EBP2, RFC1, NLRP2B, SEMA6B, PRKCE, KPNA1, MYH3, SEC16B, DRD5, CCT6B, NBR1, TRIB3
Column: pone.0200003.s006.txt--Unnamed_1314

Genes (64): P2RX6, MPDU1, CASP1, AP2S1, AKR1C4, HJV, PIAS4, DUSP23, RACGAP1, POLR1H, DOLK, RBM19, PSMC3, MYLK2, ZBTB7A, CEP57, RPS21, CALHM1, ZPBP2, SRC, GATA1, C1QL4, PRRX1, VAV3, OR52E8, FOXE3, S1PR1, THAP11, UBN1, RPA3, HSPG2, RENBP, SHC2, TRIM25, TNFRSF10B, IL3RA, PRPF18, MAP4K3, SEMA6A, MICB, RAB40AL, PCM1, MORF4L1, TPST1, KEAP1, POLR2L, RARG, TIMM44, GPIHBP1, OR5K3, KRTAP13-2, ZNF346, FOLR2, GLYATL2, KPNA1, IFNA13, SELENOS, ANKRD54, SULF2, TEAD3, NDRG1, TNFRSF17, ICAM2, C4A
Column: pone.0200003.s006.txt--Unnamed_1315

Genes (65): KIF18A, UBE2L6, PCM1, UNC13B, UGT1A3, PROK2, EIF2A, ZNF354A, NBR1, KRTAP12-4, JAK2, ZSWIM2, WDTC1, SEMA4D, ADCY2, ACAT1, DCPS, CCL3, MYO1B, ABHD2, DNMT3B, FRS2, SLC5A1, GPR141, MAP3K4, RFTN1, PTN, TNFAIP3, RNF4, NOTCH3, AKAP9, BMP7, NEUROG2, GPR156, RAB25, DHODH, ABCA1, WASL, OBSCN, PEX14, PPP6R1, PDX1, DTX1, BTG2, COL13A1, CILK1, CNOT1, SHC2, FGFBP3, TIMP2, RBMY1A1, ANXA4, SEMA4B, PSMA5, CCL4L2, ERLEC1, GAL3ST1, MAPK14, TGFB2, PRF1, XRCC6, HADHB, POC1A, APC, ADRB1
Column: pone.0200003.s006.txt--Unnamed_1316

Genes (66): KCNAB2, FBXW7, SPTA1, PGAP1, PDGFD, PLAGL1, OPRK1, KIF2B, PRKCQ, RAB6A, FSHR, CD40LG, CHRNA5, MBTPS1, GLRX, CCL4, IL36R, RYBP, LLGL2, F11R, UBE2J1, KIF1C, CALM3, NR0B1, MRPL10, ERGIC2, RUNX3, IL1RAPL1, NEFH, NLRX1, BEST2, CPXM1, ILK, CYFIP2, HDAC5, DYRK1B, IRGM, PLAC8, FGF9, APCS, HTR2A, MCM8, PML, IL4R, ARFGEF2, KPNB1, RIOX2, SMARCD1, GPLD1, CDC6, ATAT1, DLG1, ITCH, COPE, GNA11, ITGA5, ATP6V1F, CDH3, TCF3, CENPF, GPS1, TLE1, NUMBL, SLC27A1, PFDN4, MID1
Column: pone.0200003.s006.txt--Unnamed_1317

Genes (65): SGK2, OLFM4, CLEC2D, TOR1AIP1, CHRNE, ZBTB46, SP100, MRPS5, NMNAT2, GUCY2C, UBA52, DNAH8, CEBPG, MBD3, OXT, KDF1, ACER1, COL1A1, SOCS2, TAS2R13, TOR1B, SLC35G1, KCND3, GPR148, FOXF1, ATP6V0D1, KAT2B, RHOQ, NLGN1, ITGAL, IGF2R, CHMP6, TRIM67, TARBP2, RC3H1, S100B, TLE1, PPARG, NOX4, BMF, GRIA1, OTUD7B, LMAN1, PHOX2A, MMD2, EHMT2, NBAS, ECSIT, GABARAPL1, C5, KLHL15, ILK, NDUFAF1, SPHK1, RCVRN, PSMC6, JAG1, ADPGK, CNTF, NFKB2, PPARD, KLRK1, UGT1A6, CUL5, ATXN10
Column: pone.0200003.s006.txt--Unnamed_1318

Genes (64): ADRM1, SHOX2, WNT11, ZFP36, HACD3, TTN, ADNP, GSK3B, ATP6V0A1, SLC26A5, COXFA4, ARL1, MCUR1, NFIB, ZNF117, ATP5F1B, NTN1, MMP15, AURKA, TGFBR3, MTMR1, OR5H2, NTRK1, FBXO38, LCP2, NEK6, CER1, NR4A3, DRD2, PLK4, MSMB, ARHGAP19, TOMM34, PIP5K1A, HNMT, NPSR1, DUSP5, BPTF, RGN, FGF5, OR2Z1, GABBR1, NUB1, SWI5, PHETA1, HLA-DRA, PSME3, RHBDD2, URI1, LYVE1, AK5, ETFDH, PAQR3, DACT1, SPATS2L, TNFSF18, BMI1, ELP3, RAB3GAP1, PRKAG3, TNKS, SPN, BBC3, TGIF2
Column: pone.0200003.s006.txt--Unnamed_1319

Genes (62): MAP3K8, HTT, CCDC39, IL17RC, MECP2, VAMP8, FOXK2, FARP2, KYNU, RHOB, VPS9D1, SOCS1, ARHGAP18, GRB2, PSMA8, KIF3B, RAPGEF3, EIF2B4, UBE2K, CHFR, BTG4, VLDLR, NADK2, MAPK3, NCKAP1L, TRIB3, NFE2L2, AGAP2, OR56A5, HAMP, RAP2A, TRPS1, ARL1, LGALS9, KIF16B, ECSIT, MCL1, RAB21, SOCS3, NUMBL, TIAM1, MTDH, H3C3, SNAI1, TEX15, UBR5, OR9A4, ELF2, LBR, PDE4A, PPP6R1, RRAGA, HK3, PMS2, PAPOLG, UCMA, EDN2, GOLGA2, FGF19, OR2T2, KAT5, OR8G5
Column: pone.0200003.s006.txt--Unnamed_1320

Genes (64): FRMPD4, VNN1, DAP3, EHD2, PRF1, TSPO, IPO8, AP1AR, FUT9, NDRG1, SMARCC2, KRT78, GRID1, PDCD6IP, SPTAN1, SDCCAG8, ERN1, PDHA1, SNF8, PLXNA3, INS, HNF4A, PRKN, UGT1A4, USP17L2, IL19, PKHD1, TGFB3, CTSS, MASTL, MYRF, FLT3, ARHGEF26, ACVR2B, IRAK4, SSX2, CLDN19, AIM2, AQP1, COLEC12, CPM, SH3BP1, SELP, IL36R, CD40, ATP6V1E1, ELL3, MIS12, SERPINB7, SEMA4F, DUSP22, QSOX1, GOSR2, TIMP3, MMP13, SELENOS, CTSK, NCBP1, PPARD, IFIT1, SPTBN4, HTR2A, MAD2L2, ZCCHC10
Column: pone.0200003.s006.txt--Unnamed_1321

Genes (64): RALA, SLC25A5, GAS6, ABCC3, ANKZF1, TSPAN10, TSNARE1, MYC, DTD1, KLF17, NR0B2, EEF2, HELLS, TRIM16, CTRB1, ADCY4, VAPB, NTRK2, DOT1L, ADGRF3, SPRED1, GRIN1, SEC22C, AVIL, TMEM175, ASCL1, PLA2G4A, RELA, OR1C1, ATP8A2, TNFRSF18, SMO, HNRNPU, IL21, PDE6G, ARNT2, IFNA14, MPHOSPH10, RAB24, WAC, MAFF, NGF, OR10A7, GSX1, UBE2D1, NR0B1, HOXA9, NSUN2, UCN2, COPZ1, FGF13, MOG, TNFAIP3, ARHGEF6, SCYL3, NUP35, RNF145, FGF1, CEP162, DAB1, TEK, CHKB, CD36, CDC42EP3
Column: pone.0200003.s006.txt--Unnamed_1322

Genes (63): UBQLN1, TRMT112, MADCAM1, MBD5, TUBD1, HELLS, MAP3K10, HSPA1B, NGEF, BMERB1, EIF2B1, ITLN1, GASK1B, CDX2, DNAJC7, OR5T3, NDFIP1, CCDC13, UBB, NUS1, ACTN1, AFG3L2, THOC2, TPR, NGFR, LEP, ZNF711, EGFR, HRAS, DDIT3, ADRB3, ATM, CREB3, RAB25, CCR7, SVIP, GABRG2, NPPA, WEE1, CNTN1, GPR27, UBE2D1, MLC1, CRCP, PRPSAP2, NME5, HSPD1, CD80, NR5A1, CBX3, MYH4, RAB29, PSMB5, ATG13, OR4K2, SLC6A1, PSEN1, FLNA, STX16, CBFB, UBE2K, SCLT1, OR8J1
Column: pone.0200003.s006.txt--Unnamed_1323

Genes (61): TGFB1, LRP8, KNTC1, CASQ1, RAF1, ANGPT2, TAS1R3, KDR, APLP1, ACTN2, PLAU, WIPF3, TAAR1, LRRC66, ASPM, CTIF, TAS2R42, IRF5, ARHGAP17, GJA4, SMDT1, CFAP74, TP73, GDF3, HOXB8, CYP11B1, CARMIL2, RNF149, ABL1, TAB1, FOXP1, RAB1B, VIPR2, IFNAR1, CEP41, AIRE, TRIM27, FAF1, FLG, IFI6, ZEB2, PACS2, DHODH, XRN1, GABRA6, SLC35A1, LILRB1, MSTN, TTBK2, REST, GCFC2, CNST, ENOPH1, OR8A1, SRGAP2C, CASQ2, FN1, UPF3B, LZTS1, CYP3A4, CCL24
Column: pone.0200003.s006.txt--Unnamed_1324

Genes (63): CSRNP3, ARF1, POU5F1, TRAM2, SHROOM2, LARS1, RPL4, RPS7, SEMA6A, POLQ, NME3, CXCR6, NAPEPLD, ARHGEF2, CRB2, LGALS1, RBM46, UBB, CAND1, GNPTG, ICAM1, CYTL1, ADIPOQ, SLC11A1, STX4, HADHA, ARHGAP35, DNAJA3, SREBF1, DAB2IP, AXL, TFRC, STXBP1, CREBBP, MUC1, GBA3, ZCCHC9, NEK5, FGF13, WASHC1, ISLR2, SLC39A13, APOA1, ANKRD27, WNT9A, POU4F2, CCL21, ITGB1, TWIST1, CUX2, FADS6, KISS1, DYRK3, FOXC2, MC4R, CFLAR, STAU1, DNAJC1, KIF5B, CDC20B, RLIM, TCEA2, RAPGEF2
Column: pone.0200003.s006.txt--Unnamed_1325

Genes (64): LUM, LRIF1, PSMB11, TMEM107, PLAAT3, EHD2, GSTM3, TGFB2, GNAQ, CASP2, RAB11B, ACVR2A, ZNF622, CDC6, PGLYRP4, SOX15, TAB3, AP1S1, NCCRP1, SPTBN5, DNAI2, UBB, IGF1, GABPB1, EFNB2, MKKS, VPS13C, FXR2, MRPL53, ZP3, IMPA2, PDGFA, MRAP, ERAP1, OR5K2, SLC39A10, ATP6V1A, PPARGC1B, XRCC2, CCS, ADRA2C, STAT2, COQ9, SERPINE1, CSF3, AKAP8, FYN, RXRB, TCF7L2, TSC1, ACVR2B, SLC44A1, PMAIP1, CSF1, CEL, PIP5K1C, DGCR8, SCLT1, EGFR, IL13RA2, PRKCI, TWF1, SEC24C, SFI1
Column: pone.0200003.s006.txt--Unnamed_1326

Genes (63): OR2A25, PLAAT3, ADD3, EPOR, TRIM6, BTRC, RNF208, CD1E, TP63, USP25, NEB, TAOK1, MTOR, PITX2, CCL25, PCDHA1, CLEC6A, NME4, ALG10, ASH1L, PRICKLE1, NACA, COPS3, KCNC1, IMPACT, MMD2, TPX2, ARHGEF26, DNAJA1, CYLD, WFDC10B, WFS1, EDNRA, CRMP1, RPS6KA4, RET, SPN, AUTS2, BRSK1, GAL, MYO5A, TOMM20, SYN1, A4GALT, WWOX, PRRX1, LIG4, JUP, TERF2IP, HDAC7, ETS1, TGFBR2, IGF2, APOBEC3F, CD6, WNT9B, NADSYN1, GDF6, ST8SIA6, NTHL1, F11R, S1PR3, NLRC3
Column: pone.0200003.s006.txt--Unnamed_1327

Genes (62): TMPRSS2, HAND1, SIX3, HOOK1, MUC5AC, SOX14, MYBPH, SIGLEC15, TGFB2, ANO5, LTC4S, GYPB, MAPK11, SNTG1, CTR9, DTD1, ARG1, TBXT, CLCC1, PLCB1, PAH, FGA, GAB1, PF4, RSF1, CARS2, RASGRF2, GPX3, SETMAR, PDXK, AMER1, CDC42, ARMC6, AKAP13, APBB1, ROCK1, LGALS9, NUP160, EDN1, EGLN3, TRAP1, USP17L3, XCL1, KCNH1, HDAC10, GPR37L1, CD40, SLC5A6, CCR2, RASSF9, HSPD1, OGN, DNAH5, S100A12, RAB27B, NUAK2, PRMT1, TPM4, OR52K1, NOTCH3, GAPDH, SCAMP4
Column: pone.0200003.s006.txt--Unnamed_1328

Genes (61): ANXA1, KCNA3, FUT9, LYN, MGP, RNF41, LAMB2, BRF1, PYCARD, TTLL3, SLAMF1, ILK, FBL, CALCRL, UBE2I, EFNB3, HACD3, ACTN4, MAPK8, SORBS3, PHPT1, GHRH, SOCS1, GJA10, CAV3, NDUFS8, CHEK2, KLF13, SIGLEC15, PAX8, SOX6, ERAL1, MPP1, RAB13, MRPL18, ANTXR1, ATP6V0A2, TNFRSF1A, PCSK1N, SLC35B2, SEC61G, DEFB123, NR5A2, RGS22, UCP2, XK, TOR1AIP2, FGFR2, LILRB1, ABCA1, ASPN, SLAIN2, INO80, RAB11B, VRK3, SOD1, TLR4, TPX2, GJA4, DDX23, FANCL
Column: pone.0200003.s006.txt--Unnamed_1329

Genes (60): PLSCR1, RALB, COL7A1, DBF4, OR52I1, DCN, TMPRSS11E, CDC42, ATP6V1C2, TEKT3, CCN1, PGF, ACTN2, CROT, CDIPT, PRAMEF19, RUNDC3A, TNF, RAPGEF3, DDX3X, CAMK2D, LDB3, CFL2, PKD1L2, MRAS, SHANK1, IL10, COQ4, CCR10, DLX2, KCNJ12, DPAGT1, CREBBP, BCL2L11, UHRF1, TEX14, SPHK1, DEFB104B, MXI1, CD86, CASQ2, RRM2, CELA3A, UBA52, TOX2, BID, KLHL12, NR1H3, INS, SRCIN1, DYNLT2, SMG8, CEBPB, HAPLN1, KIF24, FKBP1B, TRPM6, CRKL, KRAS, OPTN
Column: pone.0200003.s006.txt--Unnamed_1330

Genes (63): CDH2, COX19, ZNF418, RBP4, TPI1, MAT1A, CCL20, NRXN3, HAP1, DAB2IP, NFE2L3, CYP2U1, FER, SHOC2, COPZ2, HEXB, TENT2, MADD, HAS1, CXXC1, VN1R5, SNX4, OR4C46, PTPN12, NCKAP5L, GRIN2C, MEIOB, CSRP1, NCKAP1L, GRIN2D, STAB2, AIMP1, ATF3, APAF1, SPART, ETFDH, ASPG, DSG1, ZYX, RPL38, CRIP1, BCL2L1, F2RL1, SMO, CCDC28B, IL15, ROS1, JAG1, HILPDA, SLC26A5, ALS2, AGT, STK16, ADRB2, PLCD4, SCAP, CLASP2, ATAT1, ZNF622, NFKBIA, SNX22, CXCL16, NCBP1
Column: pone.0200003.s006.txt--Unnamed_1331

Genes (61): TTN, WNT9B, CCL18, ARHGAP4, RASA4, GREM2, PTRH2, SMURF2, CITED1, STEAP3, CRTAP, RAC1, MYCBP2, MAP3K9, LMAN1, ISL1, SOD1, CBX1, LARGE2, DCAF1, CD163L1, OPA1, ST3GAL2, LRRC26, AK1, BARHL2, HOXA9, MACF1, KIF2A, ARPC3, RPS4X, EFNA4, TJP1, PRKAG2, GAS6, PAFAH1B1, OCA2, TCP1, IL4, TSKU, MAP3K15, NCKAP1, ERRFI1, ADAM17, OR6B1, KMT2A, ULBP2, BRCA1, NDUFB3, KITLG, PPARA, PON1, CRH, ABHD2, DUSP10, CCR2, XIAP, IL15RA, GAREM1, CCR8, WIPI2
Column: pone.0200003.s006.txt--Unnamed_1332

Genes (62): MYH4, CUEDC2, JAG1, NDUFS4, GIP, OR2A7, EPO, ZNF304, NAB2, RAC3, GHRL, RASA3, EEF1D, AP3B1, PPARD, OR10Z1, IL4, RXFP2, CTNNBIP1, BHLHA15, NPFFR2, S1PR1, ARRB2, FZD7, DVL2, PPP1R15A, CRH, EDN1, PTH, XYLT2, TLK1, MZB1, OR2B2, DSC2, SPIDR, COPE, TUBGCP3, PARD6A, TRPS1, DEPP1, TPX2, SORBS1, MECP2, BCAR3, HMX1, SIX2, COL4A2, TNFSF10, PSMA8, RGN, DAXX, DTX3, TBX1, PGLYRP4, CPSF2, ACACA, TRDN, RELB, CMPK2, WNT5A, GHR, MTERF1
Column: pone.0200003.s006.txt--Unnamed_1333

Genes (62): TAB2, UBXN11, DCTD, HSPA4, KCNA1, SPTSSB, KLF4, STXBP3, PLIN5, DNAJA3, VIL1, NR1H2, FAF1, HMGA1, SLC6A13, DCPH1, SYS1, PELI1, PPRC1, SKP2, XDH, NPY1R, MICALL2, LGALS9, ALS2, IGFBP5, TXK, ERRFI1, TP63, MAP3K14, BCHE, SPRED2, PPP1R3C, F8, SKIL, ADRA1B, CD59, RUNX3, HTR2A, TREM2, TRIM68, AP1AR, COX18, BLOC1S1, B4GALT4, PLCB1, KNG1, APCS, SNX4, PAPOLG, RYR2, SUOX, HSBP1, ADORA1, NPHP3, TRIM34, H4C3, RAPGEF2, KLB, EDN1, PPARGC1A, CDC42
Column: pone.0200003.s006.txt--Unnamed_1334

Genes (62): CACTIN, IKBKB, CCL19, MTRF1, HES5, MAP3K9, H4C6, PCOLCE, DEPDC1B, S100A5, COL19A1, SIVA1, ZNF93, EIF2D, KCNK3, EPHB6, OR4C12, SALL4, CTLA4, RICTOR, PNOC, GHR, MAT2A, C1QBP, ANXA1, PPARD, CCL5, LPL, NLGN3, RAB35, ACTR1B, SRSF5, NT5C, COL4A3, MAEA, STMN1, FGF1, MAPKAPK2, NKX6-2, NKX2-2, TRAM1L1, YEATS2, WWTR1, ERC1, GSN, IL10RA, DSTYK, CSF1, CSF3, LRP1, CD59, ZNHIT6, PBXIP1, COL1A2, ACO2, COMT, ACVR1B, KRTAP13-4, MAPKAPK5, CD40, GCNT2, HPSE
Column: pone.0200003.s006.txt--Unnamed_1335

Genes (63): ACTN2, REL, RC3H2, NRIP1, OSR2, IFNGR1, TIMM10, OR52I2, NDUFB9, PLCG2, CXCR4, OR52E2, TMEM109, SLC11A1, CLU, RYK, PRSS3, CGAS, CD320, SLF1, TDO2, PITX2, EIF2A, NEK8, KRTAP23-1, ADAR, GTPBP4, FZD6, VIPR2, SLC25A6, MYBBP1A, PFN4, SERPINE2, CCNH, SKAP2, NRG3, ANKRD27, SPINK4, CACTIN, BCL9L, HDAC2, EGLN2, CALM3, TREM2, RALB, TFAP2B, ATP6V1D, CYLD, ADH1C, BCL2L11, DBN1, NLRP5, ITGA5, UBE2I, PSPH, IWS1, IFNG, GOLPH3, UBE2N, TBX21, ATN1, EMG1, INPP4A
Column: pone.0200003.s006.txt--Unnamed_1336

Genes (63): RAF1, TRIM31, DNAH9, PRKCQ, GCAT, PGM1, CCT2, RUNX2, FOXO4, ASB15, RIDA, ZP3, CD46, PDK1, SYNCRIP, KCTD5, CPLX1, TSC1, LAMTOR2, ERO1A, ZBED3, RP1, WNT16, TFAP4, CAPZA1, HSPB1, NFE2L1, PCLO, NRK, NUDT16, CCL5, OR2A42, PSMD9, ITGB4, RPS20, H1-4, TCAP, SPTBN2, RELA, H3C4, MOB2, DTX1, KCNN1, THRB, RPL11, DCN, RAB2A, MAEL, TRPC6, PPIA, JUP, PAFAH1B1, SLC9A6, RPL13A, GNRH1, CRY1, SLC11A2, CSF3R, TEKT5, ILK, OXGR1, VEGFA, PODN
Column: pone.0200003.s006.txt--Unnamed_1337

Genes (62): MET, CCL21, LAMC3, FNIP2, RFK, EGFR, RNF4, KCNK9, FNDC3B, IL13, KCNA7, TAGAP, ANKZF1, ELP4, DALRD3, HDDC2, KIF14, AGO2, CDH15, EXOC7, PIK3R5, LMX1B, PLCB4, SIAH2, RAB7A, IL20RA, MTF2, MAS1, ENO4, DGCR8, HCK, CIB2, TLR4, GALNT3, TNFSF14, ZNF205, LGALS1, XYLT1, GATA1, TIMP1, AP4M1, IL6ST, HRH3, IL10RB, CCR1, SOD1, AKAP4, CHKA, GUCY1B1, FIZ1, SOX1, IL4, MICALL1, ITGA3, CCR7, KCTD7, FLCN, FAM110C, JUNB, PSMA5, TIMM8B, KCNJ2
Column: pone.0200003.s006.txt--Unnamed_1338

Genes (61): OR1D4, THAP7, HGD, SMARCD1, FOXP4, CTSS, CAMK4, NIFK, TBC1D7, CAMK2G, TMEM63B, IRF7, ACSL3, DHFR, PC, RANBP9, TOM1L1, NUDT2, BTG2, NKX3-1, ANGPT4, OSR2, KRT16, STX17, THAP5, P2RX7, PSENEN, NUDT8, AGO4, EOMES, EIF2B1, RAC1, GPR143, FGFR2, HMGCR, CCKBR, PSMB11, CCL20, RASSF3, CREG1, P2RX4, TOM1L2, NR1D1, IWS1, GNA13, LMO2, VPS33B, SHISA5, SEMA4C, IL1R1, EPOR, ESRRG, MTOR, ALDH1A2, IFT74, PHOSPHO1, UBE2Z, EEF1E1, B3GALNT1, F2RL1, ACTN3
Column: pone.0200003.s006.txt--Unnamed_1339

Genes (60): ARSB, KIF22, PTPRJ, DERL2, FHL2, ACVRL1, DRD1, LCK, ITGB1BP1, PDIA2, NELFCD, RBP4, CMTM6, KNDC1, CERS3, CREB3, HSPD1, LIMD1, ARHGEF10L, GHR, ZBTB7A, UQCRH, BMP10, PRPF19, SMYD3, PLAGL1, FXYD4, EIF3G, IFNGR1, IKBKB, ST13, IL33, DUSP22, VEGFA, SPON2, TRIOBP, DNAJC13, TRIM28, MSRB1, CUL3, INSM1, CCR2, AFG2A, UHRF1, ZC3H12A, PILRB, ATP5MG, HLA-DQB1, PCK1, FBH1, VPREB3, IL10RA, KLF2, MAP2, OR1D2, ARR3, SOD1, MRPL22, RBM19, ISCU
Column: pone.0200003.s006.txt--Unnamed_1340

Genes (62): CD72, AGO1, CXCL5, CLPS, STK17B, CPEB4, DLX3, ANGEL2, RAC1, LRP1, UTS2, EFNA2, SLC11A2, TRIM49, SLC35B2, CTTN, PCDH12, HPRT1, IL7, STX1B, POP1, CDC26, BMX, SSR1, RASGEF1C, ATG14, TXNRD2, ZBTB40, PPP1R14A, HOXC10, DSP, LAMTOR1, NDUFA6, RYK, AK8, CSNK2B, ANG, DRD2, PARK7, MLYCD, AP1S1, ATP1B3, BAG4, SCARF1, S1PR4, TIMM8B, CYFIP1, SLC35A2, FGF6, ADCY1, RNF40, ADAM17, PELI1, IGL, ALPK1, WNT2B, BYSL, ODAD3, AFAP1L2, CLEC4A, ID4, SIVA1
Column: pone.0200003.s006.txt--Unnamed_1341

Genes (60): RAB13, CDKN2C, MYH3, EDN1, SIRT5, ACTA1, MME, ELK3, PYGM, RNF17, REST, MAPK15, LRP4, MED14, UBE2C, FIG4, MCF2L, GAS6, ZBTB46, OR1I1, SPRED2, TRIM6, UXT, SCTR, TTC7B, ARHGEF12, ANKRD27, GCM1, GDI2, SQLE, DNMBP, TCF7L2, NENF, KCNRG, PRNP, EIF2S2, CDH5, ATOH8, CCR1, FBXO9, ANGPT2, CEND1, ADCY9, KCNJ8, CD40LG, S100A14, TMSB10, RGS18, LOX, EIF2S1, NOL4, PDCL3, SPDYE2B, OR5B12, GAB1, CHRNA10, BIRC2, CTSC, LRWD1, ADRA2A
Column: pone.0200003.s006.txt--Unnamed_1342

Genes (60): KATNB1, NCF1, RNF146, ATL1, VRK3, PRAMEF2, PTPRF, NOXA1, MAPK11, KRTAP10-11, TRAF4, ARHGEF4, SIRT6, SPTBN5, CCNE1, CTNNB1, PTPRA, CPSF1, RAPGEF2, PSMB6, EIF2S3, JAK2, HSD3B2, C5AR1, GORAB, PDGFB, PSMC5, LHX3, TBL3, PSMD11, C8orf44-SGK3, CDK5RAP2, MMP11, SELP, ITLN1, TPPP, FCRLB, LTK, PRKD1, NCK2, SORBS3, SLC38A2, ASB11, GPR4, FGF18, KDR, TRIAP1, OAZ3, GNS, RAB9B, ADORA1, OR51G1, OMD, HNF4A, COL18A1, GALP, COL3A1, PQBP1, GOLPH3, SNX13
Column: pone.0200003.s006.txt--Unnamed_1343

Genes (61): BHLHE22, FOXP1, STXBP1, IFIT2, TNK1, RB1, AK5, CPB2, RAPGEFL1, ATG4C, SLC20A1, H2AC17, TYMP, UBR5, PPHLN1, H2AC16, SHC1, GMPR, WT1, RHOA, TAB1, MRPS26, HPN, COX7C, TNIP3, ABCA7, FOXC2, PDLIM3, KRT15, CCR4, PFKL, SYNGAP1, PSRC1, DLL4, SRI, PTPRQ, IL1B, WNT3A, CDC42EP3, FLOT2, DUSP9, RORA, ARG2, TBCA, C1QTNF3, ATM, EXOSC1, ZC3H12A, STK10, GNAZ, ASS1, ANG, PCDH12, TGFA, TBX1, PSMB8, HACE1, DNMT3B, OR2T5, CRLF3, FOXB1
Column: pone.0200003.s006.txt--Unnamed_1344

Genes (59): RPS23, EPHB2, SEMA3E, GHRL, SNX4, RLF, PAX3, KAT2B, ELP4, MMP24, USP15, MAP2K2, EPYC, ACP5, DEGS2, HAP1, ACVR1, AGO4, AGAP5, NMS, NOL3, NR2F2, POTEE, FASTKD4, ASB2, SCN1A, TENM1, LILRA1, PITX2, IFIT2, SNW1, FGB, AP2S1, ZYG11A, MYO9A, WWC1, NUDT16, CHST11, TBC1D12, BRD2, RANGRF, ATP7A, CFTR, PSMA6, ARHGAP32, PMAIP1, USP22, REP15, PIK3C2B, AP1S1, DDX43, GMFG, TRIM72, STAC3, PIGW, MAP1S, FGFR1, BEND3, ATP6V0A4
Column: pone.0200003.s006.txt--Unnamed_1345

Genes (60): BAG4, UBQLN1, ZP3, CXADR, AKR1C2, LIN7A, MYO5A, NUMBL, CCL8, PHC3, COCH, TENM2, SART3, IL23R, MST1R, EEF2, STK3, CAMKK1, GPER1, ELMO1, CSF3, FGFR4, EPHA4, NYX, REXO2, RARB, ZC3HC1, DBN1, IL6ST, KCNMB2, TBC1D3H, NOD2, CCL5, FAF1, SETDB2, BIRC7, P2RY2, SEC24B, WNT9B, CAPG, NDUFA10, CALR, PTCH1, SRD5A2, MMP2, NOSTRIN, DIAPH2, POLD3, FHOD1, TPO, RND1, OAS1, CUL4B, ADCY8, EPAS1, PJA2, SORT1, SPATA13, ABCD2, FLOT1
Column: pone.0200003.s006.txt--Unnamed_1346

Genes (60): HSPA8, FBH1, ABHD2, LRG1, TRAT1, ZNF423, NECTIN1, CAND1, LLGL2, PRKCE, MYOG, IRF3, HTR6, AGXT2, RAB2A, EGLN2, PSMD14, PFN1, PPM1F, TIPRL, CLEC2D, OR51S1, UGDH, TSPAN5, DVL2, HCLS1, SFRP1, ATP1B1, POLR3B, MKLN1, NOL3, FZD4, C6orf58, LOX, TAGLN2, VPS37A, OPRL1, RBMXL1, OTC, TXN, MIP, ANKRD13C, TNXB, MEIS1, SEMA3E, AGO1, IDO1, VIM, KCNAB2, TSPO, RASSF9, PIK3CB, CYTH2, KIF1B, TTF2, ANGPTL4, MATK, DLX2, HLX, AREG
Column: pone.0200003.s006.txt--Unnamed_1347

Genes (61): RELA, PRKACA, BTF3, BUB1, LRRTM1, CABIN1, ZEB1, RAB42, PPBP, PEMT, ANGPTL3, DAB1, GSTA2, TRPC6, LDHD, SLA2, MYO5A, SPTBN2, SEC61G, PNPO, ARFGEF1, COL6A2, DLG1, RPTOR, CSNK2B, RABEP1, DHPS, GCNT2, CALM1, PLCB1, HNRNPU, TP73, OR5K3, ADORA3, TMOD4, GSX2, RAPH1, H2BC26, BCKDK, UBB, GNB2, RAC1, ARHGEF12, ZMAT4, ITM2C, OR51S1, C5AR1, MUC13, SNAP91, RNF40, MTG2, CENPE, LRTM1, SYK, LAMP3, NAMPT, RAP2C, FOXB1, RACGAP1, CD40, MAF
Column: pone.0200003.s006.txt--Unnamed_1348

Genes (61): RPS3, ADAM22, PSAP, ITCH, BMPR2, RALB, TFAP4, RCVRN, SOX2, HSPH1, IL21, QRSL1, SEC24C, PRKCE, ERBB2, TRMT61B, EED, IP6K1, JUNB, CBFA2T2, PTPRA, PRKACA, HYAL1, HTR2A, SEC24B, C2CD3, RELN, ICE1, TRPA1, PTCH2, NFAM1, WWC3, ADA, VEGFA, FGFR2, RAF1, ILDR2, H2AC19, CHRNA5, STK16, PPP2R1A, MAPK10, DDB1, PTGER4, ZGPAT, NPC1L1, CHAF1B, GCFC2, ITM2A, NDC80, P2RX2, CCNB1, RPS21, VIL1, MACROH2A2, ADSS1, CCL2, ENPP1, RNF121, HSPA6, OSM
Column: pone.0200003.s006.txt--Unnamed_1349

Genes (60): GRIN1, SLC6A6, CYP51A1, CSK, NKX3-1, LHCGR, XYLB, SLC7A6OS, A2ML1, TERB1, TIAM1, CYP19A1, ISL1, PAQR5, PGF, PSME4, ITGB2, NOD2, BMPER, SLC11A1, CKLF, CPT1C, MRTO4, TFAP2A, CCL2, ST8SIA2, NLRP3, NPNT, PRDM1, FUT1, ASXL2, IGF1R, CBX8, DEFB124, DNAJC14, KCNC4, RIDA, DHRS4, TLK1, SYNE3, NPY2R, NDFIP1, FOXA2, IFNA2, DRD2, CCR10, ASS1, GNAQ, OR52E5, IL20, WLS, PML, CCDC62, MRPL18, WRN, TREML4, CA2, ADRB1, PPIG, MPG
Column: pone.0200003.s006.txt--Unnamed_1350

Genes (61): CSNK2A2, COL9A2, SLC11A1, ODAD2, CMKLR1, LCA5, MYOC, PLA2G7, EN2, TNFSF9, ZFAND6, PUM1, INHBB, ARF4, RAF1, TAAR2, ITGAV, ACACB, PSMA5, PRSS1, VCP, KCNH1, APOBEC3D, IKBKG, CAMSAP1, GTF2F2, ATP1B2, MDFI, YOD1, DNMT1, SLA2, TLE1, NTPCR, UCHL5, EGF, SLC17A8, GLUL, HCN3, SGK1, TMIGD2, IFNB1, PGP, JAG1, PAFAH1B1, F2, GABRA5, GATA5, SRSF12, ORC1, LITAF, USP2, EIF4E, NRXN3, STS, CSRNP3, FABP5, MPLKIP, ASPDH, KRT38, DYNC2LI1, CDC14B
Column: pone.0200003.s006.txt--Unnamed_1351

Genes (60): WFS1, TBX6, SPDYE2B, KRTAP19-1, XPO1, ABHD14B, GATA6, ALDOB, NUAK2, PIEZO2, NMRK1, CENPE, TOMM20, CSH1, KCNA10, CALCA, MAPK15, GPR52, PIAS1, NOA1, HTT, MRGPRX2, CCL14, IGLL5, CCR7, FERMT2, DDX49, GLS2, COQ6, NIBAN1, ADD1, GRID1, ITIH3, MRPL39, PPP1CC, TRIM27, TMEM214, BIRC5, LCP1, CLIC1, TFAP2B, KRT13, GFRA1, FZD4, CREBZF, TTLL9, EPHA5, RAB25, PLAAT2, CD80, BRD4, TRAM1L1, TAF7, SNX12, JAG2, IRF3, SRSF6, CD109, DUSP22, KLRC4-KLRK1
Column: pone.0200003.s006.txt--Unnamed_1352

Genes (60): ZNF22, S1PR1, CUL4B, TCP1, DEFA4, TLR6, MAGEA1, RAB6B, PRKAR2A, IGF1, ACADVL, CXCL12, NR1H3, MAP3K11, FUNDC2, LAMTOR1, TLR1, SMAD3, TAF11, INSM1, ADAP1, SYK, ANKRD54, THBS4, RPN2, EPO, GTF2H5, FLNA, LMTK3, SLC25A6, EFNA4, MPHOSPH8, MRPS7, CD44, MAF1, AXL, NUP160, OR2T2, CTNNA3, SKAP1, PSMD10, AUH, TPK1, MAP1LC3B, ITGAV, SLC22A1, PRDM8, HADHB, CD40LG, PREX2, SNAI1, NDP, HLA-DOB, IGF1R, OR6C70, TGFB2, FZD4, ERBB4, TOB2, TNFRSF11B
Column: pone.0200003.s006.txt--Unnamed_1353

Genes (61): TUBG1, MZB1, ACSS1, CPLX1, SPHK1, RPL4, TNFSF15, HAS2, TJP2, CRIP1, GREM1, EIF5AL1, NDUFS6, SERPINA1, PHOX2B, FOSB, RCBTB2, CALM2, MTCL2, PEX14, SPINT1, EP300, AK5, SH2D1A, STMN4, ZMYND11, COCH, ACD, MTCL1, P4HA3, TP63, STK3, NBR1, SFRP1, NCK1, TFDP2, GALR3, GABARAPL2, MAP2K1, RIOX2, VTN, LYVE1, AVPR1B, TFR2, RBP3, VEGFB, PHPT1, VIM, OR4L1, FGF13, CUTC, CHRND, GLI3, CSNK1D, HSF2BP, OVGP1, XDH, RACK1, CHAD, PLAC8, TRAF5
Column: pone.0200003.s006.txt--Unnamed_1354

Genes (59): ACAD9, SOS2, MAS1, GCLM, DAZL, FSCN3, SETD7, NPAS1, AP4M1, GABRA6, NOTCH3, MAP4K1, TUBGCP4, DDIT4, PIKFYVE, BBS7, MIX23, SNTG1, CBL, ENOX2, STATH, PTF1A, LGMN, PINK1, ADPGK, AQP7, EXOSC3, CFAP53, CEMIP, SECTM1, MYLK2, RUNX2, ESR2, ANKRD1, VPS28, CUTC, AIM2, IRAK2, PPP1R12B, GJA1, TRPV4, LGALS9, APOC1, EIF2AK2, HHEX, HDAC3, HJV, GLP2R, ADRA1A, MMD, OR6C70, IL1R1, STAT2, RET, MAPK11, VDAC2, CSGALNACT1, PLOD3, AP1M2
Column: pone.0200003.s006.txt--Unnamed_1355

Genes (56): EWSR1, CD6, CYTH2, NFATC2IP, EPHX2, PROX1, ACTR3B, DAB2IP, INHA, WNT1, PLCH2, TUT4, HTRA1, TYMS, PAF1, ARHGEF1, OR4L1, PLEK, SMC1B, RET, SPTY2D1, MNS1, FLCN, BAD, ARK2C, TTC23L, HDAC4, RGS1, ROMO1, THBS4, LETM1, DAG1, RPL38, BSND, DNAH7, SNX17, CLEC18C, MPC2, CYB5R3, OR9G4, STYX, COL4A4, CLDN3, EZR, STK4, CRCP, LMAN2, PIAS3, TRIB3, GAD1, STX17, ITGB1BP2, EIF2AK1, GPR183, RIPK1, ARSD
Column: pone.0200003.s006.txt--Unnamed_1356

Genes (60): PAFAH1B1, RAF1, PHIP, ZNF148, BOK, RNF115, PRKAG2, PIK3R1, STC2, RTN2, CDC73, INS, CD59, CTSA, OR10A6, STARD3, DYRK1B, MICALL1, HCST, SERPINF1, BOLL, CYSLTR2, TRIM28, CLASP1, RAB9B, IL27, TUSC2, FLT1, SLIT2, VCAM1, ID1, BAD, AMFR, C3, CD2BP2, INHBE, OR10A7, FRMD7, SLC25A6, GLI3, FAM120A, PRRX1, NLRP7, NR3C1, AP3B1, GNRH1, RYR2, PSMC3, NUS1, PLXNA2, CLPS, TLN1, SLC13A1, DLC1, SLFN14, POLR2B, GNA12, ESRRA, SPICE1, SERPINE1
Column: pone.0200003.s006.txt--Unnamed_1357

Genes (57): ATG4C, GRM1, WDR81, TNFSF11, URI1, SEMA7A, PCGF5, DLL1, PARP10, SELE, SERPINE2, RAC3, GANAB, GSTM2, PLXDC1, CD3G, CNIH2, HOXD10, RPGR, GK5, TRIM27, NRP1, PRR5L, CXCL14, ACSL6, TP53RK, RUVBL2, DCUN1D3, SRC, GRXCR1, PTGER2, PLXNA1, WNT7A, EFNB3, CSNK1G3, PAX4, MYDGF, MGST2, EIF2D, SLC19A1, RPP25, PSMB2, TSHR, LARP6, VCAM1, PRDM8, OR5H6, ALOX12B, CAMK1, CD24, SHISA5, PLA2G4A, CAPN10, WBP2, TRPC3, MYO1E, DNAJC15
Column: pone.0200003.s006.txt--Unnamed_1358

Genes (59): HNRNPU, CLU, PIH1D1, ECD, COQ8A, AMOT, CUL1, GPER1, MACROH2A1, WDTC1, ROCK2, HCFC1, ATF3, EFNA1, PTPRA, FGF8, TDG, RHOXF1, KEL, INPP5F, TNFSF11, OPRL1, ANXA5, EGF, ATOH1, ARNT, FOXE3, PPEF2, RBPJ, ATP5PF, PSMD1, RNF123, IFNA13, TMEM109, CTSL, PAK4, CPA2, SERPINF1, UQCRC1, SOX11, MON1A, ADIPOR2, PRKCB, EPHA5, ABLIM3, OR5H6, HTRA2, PEX13, KCNA2, EPHB4, PFN2, TNPO2, ALDH2, HDAC3, RABGEF1, CDC16, DENND5A, NCKAP1L, TRAPPC2L
Column: pone.0200003.s006.txt--Unnamed_1359

Genes (59): KLF2, DLX2, TNP1, PRKCD, EIF2AK1, CARD9, ALDH3B1, IFNK, MED12, BBS10, CELA1, TXNIP, PSMC1, LNX1, SLC34A1, EDEM1, PAK1, GPER1, MREG, DYRK2, HES3, ID1, USP33, HARS1, TNF, ERAP1, COX4I1, SPPL2C, ZFYVE28, TRIM23, KCNA10, LPIN1, GLUD1, LTBP4, TGFBR2, USP20, IL7R, PPP1R16B, OR10A6, SRC, GABRR2, RACK1, UQCRQ, PCLO, SLCO1B1, RASSF5, GABRG1, LDB2, EIF4EBP3, MICAL1, HS3ST5, BBS4, NRXN2, TACR1, AFF4, EGLN3, DNAH12, WWC1, CLEC5A
Column: pone.0200003.s006.txt--Unnamed_1360

Paper: PMC6049916 (part 139 of 145)
